Paper: PMC10167347
Gene lists read by software from the paper's tables and supplementary files (Rummagene). Names were converted to human gene symbols, whatever the organism studied; row order is not kept.

Column: 42003_2023_4838_MOESM4_ESM.xlsx-S4-Unnamed_21
Caption: Q-Q plot are available via figshare 10.6084/m9.figshare.1972891678. Supplementary Tables can be found in the **Supplementary Data file**  Suppementary Data
Genes (31): ADAMTSL3, ADGRG2, ATF3, CAPZA2, DCC, ESRRB, FGF10, FLNB, FOXD1, GLI3, KANK4, LRRN1, MCPH1, MME, MYLK, NOL12, PAX3, PLXNC1, PPP1R12A, RYR2, SEZ6L, SLC24A5, SLC25A26, SRRM4, STXBP6, SYCP2, TBX3, TET2, TUBB6, UNC13C, ZNF385D

Column: 42003_2023_4838_MOESM4_ESM.xlsx-S4-Unnamed_22
Caption: Q-Q plot are available via figshare 10.6084/m9.figshare.1972891678. Supplementary Tables can be found in the **Supplementary Data file**  Suppementary Data
Genes (33): ADAMTSL3, ATF3, CAPZA2, CCDC138, CDH26, DCC, ESRRB, GLI3, IDO1, L1TD1, LRRN1, MME, MTARC2, MYLK, PAX3, PLXNC1, PPP1R12A, PRELID3A, RYR2, SEZ6L, SFRP2, SLC24A5, SLC25A26, SLMAP, SRRM4, STXBP6, SUPT3H, TBX3, TET2, TMEM174, TRIOBP, UNC13C, ZNF385D

Column: 42003_2023_Article_4838.nxml--Candidate_gene
Caption: the 34 facial landmarks used for calculation of 301 inter-landmark distances (ILDs, Supplementary Table **2**)  Features of the five novel face loci discussed in the textaATF3MYLKADAM3AZNF25SEZ6L/MN1
Genes (7): ADAMTSL3, EDAR, FGF10, FOXD1, GLI3, PAX3, SLC24A5
